Gene lists read by software from the paper's tables and supplementary files (Rummagene). Names were converted to human gene symbols, whatever the organism studied; row order is not kept.

Genes (210): FKBP5 IER3IP1 NRP1 PRXL2B ANKFY1 LURAP1L GPRASP3 POLR2J3 PRDM8 TRIM32 DPYSL2 MCM6 SLC16A4 PMEPA1 C16orf95 HBB KLRC4 IKZF4 FCGR3B LPL RNMT GPX1 PTPRC MDM4 LRIT3 AMIGO3 ARPC5 M6PR MKLN1 GRID2IP SFT2D3 DNPH1 TUT1 MLEC RORC GCNT3 YPEL2 H4C5 S100A12 IL10RA H1-4 HSD17B1 LOC128125822 FAM220A SLC7A11 NRIP1 ZNF546 MSX1 ATF5 CDKN2AIP CLDN4 SP1 ZBTB21 NFIA PDP2 PSAT1 TRAPPC5 FGD4 MZT1 ALDH3B1 UPK3BL2 RFK SLC1A4 SLC25A36 BTN3A2 VCAM1 PPBP MNDA NCAM1 DKK3 RGPD4 LYZ CTDSPL MS4A3 TEN1 ISY1-RAB43 ZNF469 FGF11 PCK2 LURAP1 C21orf91 NLRP4 DERPC LEPROT RIOX1 DMRT1 EHBP1L1 EFCC1 TUBB2B TAFA3 CXCL12 LCP1 CDRT4 JRK TRIM34 NECAP2 EVPL STX17 BHMT RDH5 C5orf15 ALG5 ZMYND12 PTPRG LEAP2 MGAT5 IFIT1B SESN2 HIC1 SAMD12 JPT2 PCMTD1 FUT3 PLBD1 FAM110A C6orf47 TPK1 AMH BCLAF1P2 SPX GPR35 H2AC12 FXN HP MFAP3 HBG1 PNPO NFIC MTAP C1orf115 DAZAP2 HLA-DRB1 STEAP4 C1orf56 PTGES3L-AARSD1 RPL36A-HNRNPH2 FOXC1 ARL2BP C17orf58 RPUSD4 SLC49A3 SRGN TTPAL DNAJC16 DDIT3 PPIL6 MINDY2 CYP2C9 ARHGDIB MS4A15 IFNAR2-IL10RB CYP26B1 CYB5B PLIN1 RNF146 FAM47E-STBD1 ERI1 MTCP1 SCHIP1 TRIM58 ADH1A PTGER4 MMP8 H4C12 ZNF487 EIF4E3 DAG1 TEAD1 EMP1 TENT5C PHLDA1 DMGDH MSANTD7 CTSS CD36 RASAL2 POPDC2 PRKG2 DEFA3 ASNS MAPRE2 CD276 BTF3L4 NUDT4B ITGB2 IGFBP1 KLHL36 ZNF596 GET1-SH3BGR DNMT3A SLC6A9 ULBP1 MPP7 F11R CHAC1 IL20RB GNG2 VPS37D SCX ZBTB7C FAM217B ZBTB38 CRISP3 YIPF6 RBM12 APOLD1 S100A8 HAS3 NFAT5 TMEM121B
Column: Table_S1(RNA-seq_results).xlsx-Sheet1-gene_id
Caption: Supplemental Material, Table_S1(RNA-seq_results) - Small Nucleolar RNA, C/D Box 16 (SNORD16) Acts as a Potential Prognostic Biomarker in Colon Cancer  Click here for additional data file

Genes (209): NUDT4B DAZAP2 STX17 ASNS RGPD4 YIPF6 LURAP1L M6PR H4C12 FUT3 ERI1 FAM110A MZT1 HBG1 H2AC12 SFT2D3 ATXN7 RNMT FXN NRIP1 TUT1 SCX TRIM58 PLBD1 PMEPA1 DKK3 AMH DERPC C5orf15 SCHIP1 TAFA3 RFK LYZ RASAL2 LURAP1 PLIN1 DNPH1 NLRP4 ZBTB7C SLC49A3 AMIGO3 RBM12 FAM217B CLDN4 SLC6A9 PTGER4 IER3IP1 DAG1 FKBP5 MFAP3 RDH5 JRK PSAT1 VPS37D MS4A15 PCK2 TUBB2B ZNF596 JPT2 MTCP1 C17orf58 ZNF487 ULBP1 C21orf91 ADH1A ZMYND12 CTSS MS4A3 HSPA14 MINDY2 ATF5 GNG2 MLEC POLR2J3 S100A12 RPL36A-HNRNPH2 ARHGDIB PPBP ARHGAP11B KLRC4 NFIA CDRT4 HLA-DRB1 RORC H1-4 IFIT1B HBB NFAT5 ZBTB21 CDKN2AIP DNMT3A GPRASP3 PDP2 LPL MCM6 MDM4 MAPRE2 HP C16orf95 TRAPPC5 FGD4 ARPC5 EHBP1L1 RPUSD4 RNF146 EFCC1 IGFBP1 SESN2 NRP1 SAMD12 LCP1 GCNT3 LRIT3 PRKG2 F11R DPYSL2 FAM47E-STBD1 SRGN DMGDH VCAM1 PRXL2B TRIM34 SP1 EVPL PRDM8 FOXC1 BHMT GPX1 TENT5C YPEL2 MPP7 BTN3A2 NECAP2 PTPRC DMRT1 C1orf56 HSD17B1 TTPAL GET1-SH3BGR ANKFY1 CD276 SLC1A4 ISY1-RAB43 LEPROT CYP2C9 CYP26B1 NFIC PNPO SLC25A36 C1orf115 ALDH3B1 S100A8 MMP8 MTAP MNDA CXCL12 KLHL36 SLC16A4 NCAM1 ZBTB38 GRID2IP DNAJC16 H4C5 FGF11 CRISP3 POPDC2 CHAC1 RIOX1 MGAT5 BTF3L4 TMEM121B GPR35 C6orf47 EIF4E3 PCMTD1 SLC7A11 ZNF546 ITGB2 TPK1 PTPRG IL10RA IL20RB IKZF4 SPX FAM220A CTDSPL PHLDA1 BCLAF1P2 TEAD1 TRIM32 FCGR3B PPIL6 ZNF469 LEAP2 HAS3 ALG5 CD36 ARL2BP MSX1 APOLD1 CYB5B PTGES3L-AARSD1 HIC1 MKLN1 STEAP4 DEFA3 EMP1 TEN1 DDIT3
Column: Table_S1(RNA-seq_results).xlsx-Sheet1-gene_name
Caption: Supplemental Material, Table_S1(RNA-seq_results) - Small Nucleolar RNA, C/D Box 16 (SNORD16) Acts as a Potential Prognostic Biomarker in Colon Cancer  Click here for additional data file

Paper: PMC7359415
